Paper: PMC6842246
Gene lists read by software from the paper's tables and supplementary files (Rummagene). Names were converted to human gene symbols, whatever the organism studied; row order is not kept.

Column: 12885_2019_Article_6317.nxml--Germline_genes_or_loci
Caption: In total, there were 41 lung cancer cases in **2**  Lung cancers with germline cancer predisposing genes detected and somatic EGFR mutation information in lung cancer-clustering familiesEGFRHER2METCHEK2BRCA2TP53TP53/CDH1TP53/PMS2APC
Genes (7): APC, BRCA2, CHEK2, EGFR, ERBB2, MET, TP53
